Paper: PMC9733016
Source: Rummagene, which extracts columns of genes from supplementary tables. Genes are given as human symbols even where the study used another organism, and not in the table's order.

Column: 12987_2022_395_MOESM1_ESM.docx-1-Abbreviation
Caption: metabolism via glycolysis and oxidative respiration. hpBMEC took up more glucose (2.64 mM vs. **1**)  Additional file 1: Figure S1. hpBMEC have elevated glycolytic and mitochondrial energy production compared to hiBMEC. (A) Seahorse ATP-rate assay calculations of glycolytic and mitochondrial ATP production used to quantify (B) glycolytic:mitochondrial ATP production ratio. (C) Glycolytic capacity quantified as the change between basal ECAR and ECAR following oligomycin treatment. (D). Maximal respiration quantified as the difference between FCCP-stimulated OCR and rotenone/antimycin-A inhibited OCR. (E) Proton leak defined as the difference between oligomycin-inhibited OCR and rotenone/antimycin-A inhibited OCR. (F). Spare capacity calculated as the difference between basal OCR and FCCP-stimulated OCR. (G). The amount of mitochondrial respiration linked to ATP production calculated as the difference between basal OCR and oligomycin-inhibited OCR. n = 12 *p<0.05 with a Mann-Whitney test. Table S1. Hypergeometric analysis of metabolites from mass spectrometry. Table S2. Glycolytic enzymes and metabolites. Table S3. Fatty acid oxidation and tricarboxylic acid cycle enzymes and metabolites
Genes (17): ALDOA, ENO1, GAPDH, GPI, H6PD, HK1, HK2, LCT, LDHA, LDHB, PFKFB3, PFKL, PFKM, PFKP, PKM, SLC2A1, UGP2

Column: 12987_2022_395_MOESM1_ESM.docx-2-Abbreviation
Genes (38): ACAA1, ACAA2, ACADM, ACADS, ACADVL, ACLY, ACO1, ACO2, CIT, CPT1A, CPT1B, CPT1C, CPT2, CS, DLD, DLST, FABP3, FABP4, FABP5, FH, HADHA, HADHB, IDH1, IDH2, IDH3A, IDH3B, IDH3G, MAL, MDH1, MDH2, OGDH, SDHA, SDHB, SDHC, SDHD, SUCLA2, SUCLG1, SUCLG2
